Paper: PMC9320869
Gene lists read by software from the paper's tables and supplementary files (Rummagene). Names were converted to human gene symbols, whatever the organism studied; row order is not kept.

Column: FSB2-36-0.nxml--Gene
Caption: Jun within open chromatin structures in FABP5‐deficient BMDM in comparison to WT BMDM (Table **1**)  Significantly enriched pro‐inflammatory transcription factors in untreated FABP5‐deficient BMDMTF65NFKB2NFKB1FOSBJUNBFOSRELBJUND
Genes (7): NFKB2, JUNB, RELB, JUND, FOSB, NFKB1, FOS
